Paper: PMC9427329
Source: Rummagene, which extracts columns of genes from supplementary tables. Genes are given as human symbols even where the study used another organism, and not in the table's order.

Column: mmc1.docx-0-Table_of_Contents_2
Genes (11): RPS13, RPS15, RPS16, RPS18, RPS19, RPS20, RPS21, RPS23, RPS24, RPS25, RPS5
